Paper: PMC8320054
Gene lists read by software from the paper's tables and supplementary files (Rummagene). Names were converted to human gene symbols, whatever the organism studied; row order is not kept.

Column: 40035_2021_251_MOESM2_ESM.docx-1-Gene
Caption: with age at onset < 50 years were included as the derivation cohort (Table **S1**)  Additional file 2: Table S1. Baseline characteristics of patients in the derivation cohort. Table S2. Characteristics of the selected genetic variants. Table S3. Baseline characteristics of patients with LIDs in the derivation cohort. Table S4. Baseline characteristics of patients in the validation cohort. Table S5. Comparison of different prediction models between the derivation group and the validation group. Table S6. Comparison of different prediction models between the derivation group and subgroups excluding PD-causative gene mutations. Table S7. Single-factor association with LID incidence in the multivariable non-linear models. Fig. S1. Flowchart of the study
Genes (11): BDNF, COMT, DRD1, DRD2, DRD3, GRIN2B, HRAS, OPRM1, SLC6A3, TH, TOR1A
